Gene lists read by software from the paper's tables and supplementary files (Rummagene). Names were converted to human gene symbols, whatever the organism studied; row order is not kept.

Genes (13): ARFGEF2, HSP90AA1, MYL6B, PIAS3, POLR2A, POLR2C, POLR2E, POLR2G, PSMD4, SSB, UBC, UBE2J2, UBE2K
Column: 41598_2018_Article_24914.nxml--Hsapiens
Caption: BioGRID (see Methods). A total number of 101 partners, namely 85 interactors with RSP5, 1**2**  Conservation of HECT-interacting proteinsUBE2KUBE2D1, UBE2D2, UBE2D3, UBE2E1, UBE2E3UBE2J2UBCPSMD4POLR2APOLR2B/RPB2POLR2CPOLR2EPOLR2GARFGEF2STAM1, STAM2HSP90AA1SSBPIAS3MYL6BHSP90AA1, HSP90AB1, HSP90B1UBE2D1, UBE2D4

Paper: PMC5913265
